Source: Rummagene, which extracts columns of genes from supplementary tables. Genes are given as human symbols even where the study used another organism, and not in the table's order.

Genes (16): CD44 GATA3 CD69 HNF1A CD4 CCR2 EZH2 NT5E CTLA4 ICOS PTPRC CD8A SELL NRP1 KLRG1 TNFRSF1B
Column: sciadv.adx8037.nxml-Table_1-Target

Paper: PMC12494032
